Gene lists read by software from the paper's tables and supplementary files (Rummagene). Names were converted to human gene symbols, whatever the organism studied; row order is not kept.

Genes (1598): CHST8, SERPINC1, RSU1, SBF1, CAPG, MMP23B, PLAGL2, PGAP3, MVP, TSPAN9, C8orf58, FAT4, FRRS1, CGREF1, NAGPA, ITGAM, EEF1AKMT3, KRR1, CNR1, HMOX2, EFCAB13, ZNF771, SOX13, PRSS22, DIP2B, TOMM20, MGRN1, SULT1A1, COLEC12, UBE2G2, MRPL52, FAAP24, CAMK2N1, IPO8, ANKS3, DISP2, RPS6KB2, DCXR, HAAO, TUBGCP4, RUFY2, ANAPC13, RSRC1, ZNF79, SLC12A2, TET2, LILRB3, PPP6R2, PIEZO1, ACOT1, STX16, HOXA5, HSPA4, TMBIM4, SIDT2, SCNM1, TBC1D10A, HERC2, PRPF18, ZHX2, TONSL, HNRNPLL, CDK19, CBL, PNRC2, DHX8, RFX8, UBASH3B, RTKN, SCAMP2, NOL8, LILRA3, FNBP4, CBX1, FAM91A1, SLBP, TATDN1, ABCB8, TMEM184A, MB21D2, IFI27, CELSR2, GON7, GGA3, ABCB9, ALDH6A1, APRT, TMED9, IL15, ARV1, BYSL, ARHGAP42, NAB2, ZSCAN25, CATSPERE, ZNF302, PLTP, HYCC2, HAVCR2, SMARCAL1, CAPS2, HLA-DQB1, CABP5, ENDOV, ELF2, SCAPER, MAP2K5, ZNF227, SRGAP3, DIABLO, SLC38A1, INO80B, JMJD1C, TRAM1, MRPL21, CLDN10, RPLP0, MAPKAPK2, PRICKLE4, SH3BP4, STAB1, EPB41L3, TAL1, RPS9, SRP9, LCLAT1, CALCRL, SNX2, PDE4DIP, GRPEL2, RARS2, CTCF, NEDD8, PGAP1, IGFALS, HSF2BP, STN1, CNIH1, SCARA5, LSM5, RNLS, MGST1, NEIL2, CLP1, ANKRD35, SHROOM1, WAPL, SH3BGRL3, GP9, CNFN, CSNK1G3, UBXN2A, SERGEF, RPL12, MOGS, COTL1, STT3B, GINS1, TRAM2, RRM1, DCP2, CD14, ADAMTS5, MUL1, NID1, YIPF4, SALL4, LIMA1, LY6G6C, THBS3, KCTD13, CMPK1, RPLP1, MMP28, VPS35L, DNAJB12, NUAK2, UBR4, NOP56, TIPIN, KLHL7, ZNF853, ADO, CDK2AP1, SBNO1, ZNF432, IRS1, TASOR2, TDRD6, RHOQ, MARF1, RPUSD4, PLEKHO2, SOX7, SMPDL3B, PMPCA, SMG5, CUX1, KCNH3, THAP3, MTSS1, NELL2, PTPRO, RBM15, ACACB, DTX1, H4C3, SGCA, NACAD, TNIP3, HNRNPUL2, CSE1L, DPH6, SSC5D, PROSER2, MTFR1L, JAG1, SNUPN, HOXB7, CDHR5, UBE2E3, CALML6, EGR3, ASPSCR1, XKR9, PLEKHA3, TDRKH, UBE2K, WAC, TSSC4, ASIC1, SRGAP2C, ADGRE3, CSKMT, TSFM, TMX4, ANKRD13A, MGST3, ANGPT1, SMARCD1, NET1, WDPCP, NCF1, HNRNPUL1, RANBP3, GIPR, KRCC1, MPHOSPH9, AFF4, ADARB1, SUN1, TAMM41, GSK3B, AUP1, RMC1, FAM135A, RARG, DNAH1, C16orf86, ELMO2, LNPEP, DCAF12, MRPS31, WDFY2, EBAG9, PHF10, TCP11L2, COL11A2, SMC4, HYKK, DNAAF11, VEGFA, IL4, HSP90AA1, RSL24D1, IMP3, ARNT, ZNF280D, LDHB, LTBP4, ARHGAP19, EIF3H, NDST2, KLF9, MSRA, SDC3, BZW2, HTRA2, LRRC14, RPP25, FZD1, ATP5MK, KLHL11, SHB, TRIP6, PCMTD1, ZNF77, TSEN34, PARK7, WDR81, LRRC63, PMF1, PDIA6, OAT, RUMY2, SRR, PTDSS2, CD46, GDI2, AP5M1, FRS3, ITFG1, KCNIP2, CTDP1, BAK1, IPPK, SELENOT, ECT2L, RNF123, RANBP10, SPDL1, SETD1A, DDX47, ZNF652, NAA60, BICD1, SIGLEC7, PCDHGB6, ARHGAP12, EVC2, PIAS3, MPC2, UNC5B, TRMT61A, VAV3, DPEP2, AXIN2, EVI2A, TMEM161A, RASSF7, TMEM171, NANOS1, PROX2, DUSP5, PAIP1, TRADD, CCP110, SLC4A11, GNL2, KHK, ZBTB35, EPS15L1, GSTO1, RTN3, EDEM3, YY1AP1, DAB1, ZNF254, HDAC3, PFN2, MRPL13, ARF1, ALDOB, FBXL15, UCK2, C5orf34, COG4, PDLIM7, HORMAD1, TCAIM, NLRX1, DHX37, ZNF33B, OMG, GNGT2, MAN2C1, GALNT7, ZMIZ2, CTSB, INPP5E, USP40, ARHGEF12, STK32C, SEC61A2, AIP, TMCC2, EYA3, COBL, CD7, POLN, CARD9, KCNAB3, GOLGA4, WDR75, ERI1, IRF2BP2, GIN1, ASB14, ORM1, ZBTB5, MICALL2, C6orf120, IGFBP6, PROZ, GTPBP10, RHPN2, CERS2, ANG, SIGLEC16, SEC63, BCL9L, GLIPR1L2, DENND2D, STARD4, PAQR5, CC2D2B, DCLK3, BCL2L14, MRPL43, VRK2, CRABP2, ZBTB38, CLIP4, MOK, TUFM, CLINT1, PIK3C3, THAP9, MED27, LYNX1, GSTZ1, CHRNB1, SLC2A8, ESRP2, PIP4K2B, STRIP1, CNIH4, RPL22, ZZEF1, SLK, SETX, RPRM, PHLDA3, ADIPOR1, CYP4F12, WDR59, CFAP100, INO80E, OCIAD2, ZNF285, MX2, CRPPA, CNTRL, LYG1, TIRAP, BECN1, COMT, CERS5, ARID3A, ATP23, RASGRP1, ZNF235, SCMH1, MITF, CFAP58, NSFL1C, ANO10, MBP, LRRC75B, GIGYF2, DRAM2, H2BC11, SMARCC1, WIPF1, MOV10L1, LILRB1, PIGF, WWP2, RHOT1, PBX3, ARID5B, BTBD10, NAA40, TNFSF13, SYT17, RNF112, SC5D, ILKAP, CSNK1G2, NT5C3B, PF4V1, USP35, ABHD12, NIBAN2, LIMK2, HAVCR1, NCOA1, STK32B, GSTA4, FBF1, METTL1, SRF, PHRF1, BOP1, EFCAB11, GLS, STAP1, ASH2L, CAVIN2, TANC2, SP3, SLC7A6, CNN2, C16orf95, TNRC6B, CORO1A, TLE5, RABEPK, C3orf18, NELFCD, AKIRIN1, ERGIC3, CALM3, CNOT1, MPI, FAM221A, ADD1, CCND3, CWC25, PSTK, OPRL1, PADI4, SRSF4, DHX33, FZD8, EXOSC3, CTC1, RPP25L, ABHD14A, TNFSF8, ZNF24, FAIM, PTPN9, PPP2CA, EME2, SLC22A23, PKD2L2, ZKSCAN5, NOA1, SNAPC1, NUFIP2, ZNF664, PCP4L1, OMA1, MAP2, CCDC92, GUCA1B, SLC25A19, CYP51A1, TRIM32, FBXL12, NNT, PPP6C, FIGNL2, RNF166, OPA1, ZNF418, RELL1, CDHR1, ICAM1, CUEDC1, ANKRD65, CX3CR1, NRBP2, PIF1, DARS2, MTCH2, PNPLA7, ANKLE2, OAZ3, TMEM225B, VIRMA, KRTCAP2, ZNF442, ZSCAN16, ITGAL, ACTR2, TP53, CDC123, ACTMAP, PDSS2, COMMD4, TMEM62, PTPRCAP, NPIPB7, C8orf82, RABGAP1L, HLA-DPB1, METAP2, NME3, CYP2D6, TAF1C, EYA2, TNNT3, NEDD1, LRIG1, UBE3C, NCKAP5L, MPG, VSIG10L, WDR73, AP1G1, RAD18, PCSK6, TIGD7, KMT5A, POLR3C, POLR2B, NT5DC2, BRIP1, ALDH8A1, CREB3L2, EIF2B2, JAKMIP3, ZNF761, MRPS18C, OTUD7B, COPG1, SGCD, GOLGA8B, MATK, CLCN3, DENND6B, COA1, CRNKL1, MDN1, ZNF438, GALNT3, SLC35H1, CYTL1, TCF7L2, TSPYL4, RNF43, SMIM24, MAPK3, EPC2, IP6K1, TIAL1, ELP3, PBX2, ERO1B, NAV1, PPM1H, HLA-DQA2, PLCH2, OLFM4, ZNF785, TAB2, SYNRG, ILF3, PAQR3, ZC2HC1A, ADAM15, LYRM9, CEP250, SPPL3, GPAT2, TRIM10, TREML2, ID2, DYNC1I1, LNX1, MCRS1, FHL3, NAGS, MAD1L1, THOP1, USP16, TAP1, ANKRD9, EPCIP, XKR6, TRAPPC14, RNASEH1, AP4E1, SHQ1, ZNFX1, KLHDC1, ARL6IP1, FLII, PSMC6, PPP2R5D, WNK2, CDAN1, TAF7, CCM2, SH3GLB2, PIK3IP1, TPM1, ARPP21, KIF24, SIN3A, TNFRSF10B, GZMB, NOS2, CORO1B, ZNF846, SPAST, ATG9B, NXPE3, BCL2L1, ASCL2, EDEM2, CHST11, PLEKHA6, TMX2, NOP14, MZT2A, RPL31, EIF4E2, PPID, CCDC157, HDGFL2, TMEM71, FKBP1A, SCIN, ARID3B, LDB1, PRR14, SLC33A2, GPR141, ZNF189, CAPRIN1, BMAL1, NEK7, MICU1, IQCK, SF3B3, GNAZ, SMIM7, OSGIN1, BMP6, CYSTM1, ZNF76, CBLB, IFT74, GM2A, SGMS2, CD3E, CERS6, RAB10, SLC17A3, CCDC42, ACTR3, MAPK1, SHISA5, LILRA6, DBN1, LKAAEAR1, MCM8, ZXDC, PRKG1, ZNF675, DTD2, SAMD15, AP1M2, TMEM14A, EIF3B, WDR20, ERBB3, NCOR2, NUTM2B, TRAPPC11, EVA1C, IGFBP3, PMS2, OVCH1, AZIN1, PSAT1, CEBPA, IKZF3, MCM6, MIEF1, ABHD8, VPS4B, FAM177B, ZNF468, CCDC127, SPNS1, DCAF16, CYB561, CARS1, MICU3, FDX1, UBXN10, L3MBTL3, CEP162, ANKRD27, SH3PXD2A, ROM1, TRIM46, RNF44, AMH, ZDHHC6, TMEM178B, TTLL9, RBM23, LACTB, PSME4, ZNF263, DGKD, AASS, CUL7, L3MBTL4, WDR4, LIMD2, ZNF143, ZNF213, TNFSF4, MRPL53, CD83, MTA3, ZNF649, FKBP7, GPATCH2L, SLC5A10, SEC23IP, TSHZ2, BARD1, RASGRP3, RPS14, TRPM7, FMNL3, SLC16A4, TOMM5, SRRD, AKAP9, MBOAT7, LANCL1, PLA2G2C, HMGN3, SLC25A35, ITPKA, RAB33B, RPP21, BRD9, PAQR6, RPL22L1, CTNNBL1, ETS2, INO80, AK9, SLC75A1, TRARG1, NFKB1, PNMA8A, NPC2, NAT10, TIAM2, DES, ATXN1L, SLAMF7, CENPV, BIRC7, TUBB6, TEX261, GDF11, RAB24, FEM1B, E2F4, SKAP1, WBP1, LLPH, GOLGA1, NRN1, TMEM65, MRPL15, AKNA, SLC35E4, ZBTB10, SYN2, IL17RB, PTCH1, LINGO3, POLG, COX8A, RBMS1, ERAP2, ZNF106, RAB27A, BCL11A, FREY1, RSRC2, CMSS1, SUPV3L1, SPOUT1, PDRG1, MTMR9, ZNF20, PRRC1, TSPAN32, AGRP, SMPD3, LRRFIP2, ING3, VPS29, AMFR, TBXA2R, SH2B1, SEMA4G, ANP32B, PCID2, CEP63, ZFP82, BUD31, SGCB, ADSL, HKDC1, POLE2, NTAQ1, DNAAF1, CACNA2D2, EVI2B, COX7A2L, SLC25A16, CEP85L, CNKSR1, CITED2, CDC34, FASTK, QNG1, ORMDL3, DEDD2, RBBP5, RPS6KA1, GANAB, RIOK3, UBE2Q1, FYN, GIT2, IRAG1, SKOR1, GMPPB, EMB, C11orf21, ATF1, SUOX, ZFP14, C12orf75, ETV3, HECTD1, GPATCH1, PARN, CXCR5, ZNF827, GTF2E2, ZDHHC5, RNF141, AQP10, FNIP2, GDAP1, CCL5, SMYD4, ZNF146, SNIP1, MRPL36, MARCHF3, WDR25, CKB, CRIM1, SLC25A51, ERO1A, ACTR8, FOXO6, LRFN4, KAT8, NAT14, FAM174B, GGT1, GLG1, RIMS3, ERV3-1, SF3A2, OBSCN, RNF13, NEMP2, PPP2R3C, ETFDH, TMEM120B, RNF139, TMED8, CD1E, NOXRED1, CAPN12, HGD, KRTAP29-1, CD44, ASAP3, C17orf107, POLDIP3, OXTR, MOB1B, EIF5A2, PHF11, POLR3D, INTS10, BCAR3, EFHD1, SGSM1, GCNT2, TPSAB1, FAM117B, TNFRSF10D, LSM11, MTDH, TMEM51, SLC39A3, RAD50, PTPRC, ERAP1, WDR47, UNC13D, HS6ST1, ENTR1, CENPW, FES, ASB13, CD160, ALG10B, MYH10, SLC35A1, RYK, PHF20L1, TRIM40, TMEM80, PARD3, GPD2, ZSWIM1, ARSG, NGLY1, PER2, PIK3R5, SERINC1, STK11, FBN2, GRK5, LAIR1, RBP7, GRAP, ZNF433, ZEB1, EPHB2, SPC24, NAV2, SPTLC1, BCKDK, SOX15, APBB3, ANKRD23, ZFAND6, ADAMTS17, TNXB, NFATC1, MCC, RNF19A, CRYL1, DYNC1H1, ZKSCAN4, HGS, FAM111A, DDRGK1, CHRNE, SEPTIN9, CERK, TMCO6, CCDC3, LPIN2, ATP11A, NRBF2, TAGLN, MYBPH, PAFAH1B3, TEPSIN, SMG1, PPP2R2D, DDX19A, NAP1L4, TBC1D22A, SHPRH, SERPING1, IGFBP7, RTN1, RBBP8, KPNA4, AVIL, RHEB, PPP1R15B, PRPH2, ZNRF1, AP2S1, ARHGAP15, NUF2, KTI12, LINGO4, ETAA1, IL18, ANXA3, MOB2, CHFR, CDCA7, ZDHHC4, RCBTB1, SDHAF3, BAP1, GDPD3, NUDT21, CHKB, NMUR1, ZCCHC9, VIPAS39, FAHD1, TMEM214, H3-3B, COL7A1, NOM1, ZNF577, RABGGTA, HMGCS1, BICD2, DAP, COX16, CD1C, GLB1, XRCC2, ARHGAP39, ZNF226, SMPD2, SP110, TNRC6C, MTERF4, EXOSC7, REV1, TBPL1, PSMB10, CCDC126, RETSAT, PTEN, P2RX5, TPSB2, INKA2, GBP4, XPNPEP1, EPC1, SNAI3, TCIRG1, MLLT6, RBMS2, PPP6R3, RHOU, PFDN1, ANKIB1, ATL3, FBXL5, ZYG11B, ZNF518B, TMEM81, CCDC7, KIF23, CAMSAP3, SGF29, CD164, GSDMB, NAGK, ADAM28, AP4S1, SUGP2, TRIM26, MSRB2, THRB, OCIAD1, LMF1, MEFV, GEMIN2, VRK3, C4B, APOBEC2, CABP1, RBM39, CARNS1, RAB3IL1, MFHAS1, RUFY3, PYGB, MTX1, CD1D, ZFTRAF1, XXYLT1, PREP, SEC14L4, TCTN3, ZBED3, CPLX2, CAPN11, FBLN2, ARMC2, TMEM268, PTGES3, CRISPLD2, IFT38, SFRP2, RRP36, ZMAT5, MMRN1, LBX2, GRTP1, PITPNA, EGLN2, GTF2IRD2B, PTDSS1, EML3, NCOR1, FSCN2, AP1AR, GRK6, HEMK1, MYO9A, RAPGEFL1, FOXN2, NOG, IRF7, UTF1, NUCLEOLIN, TMEM79, ZNF384, NUDT8, DSTYK, PABPC4, JMY, PSMC5, UGGT1, ULK4, ZNF605, FARP1, ABRAXAS1, LRRC37A2, ALPK1, ERCC6L2, GAPVD1, ARFGEF2, PAXIP1, ANKRD22, IGF1R, CCNT2, ADI1, PPOX, NRP2, NUBP2, TRPC6, HSPB9, FRMD4B, BRWD1, HMGN2, CTSK, H1-7, GDF15, PGBD5, BAG5, MYO10, IGHMBP2, DSC2, ORM2, BIN3, PRPF8, CCR6, CYLD, RPS26, GUCY2D, MUC4, ODAPH, ATP6V1C2, PRELID1, TFEC, ZZZ3, ACADSB, TXNL4B, AARS1, NOP58, SPAG8, MIB1, DSC1, TXNDC17, SETD6, GAB2, KIF3C, QSOX2, OTUD4, THEM4, PRKD3, ZNF148, NUDCD3, FPR3, MRPL41, NUTF2, PIAS2, UGT8, MEOX1, LSG1, BRD3OS, STXBP5, NMRAL1, OLFML1, ING1, PLEKHH2, PITPNM3, ICE2, HIC2, DIMT1, STX4, CSTA, ISCA2, EDC4, CPPED1, HNRNPH3, MMP19, LIN9, MAP3K5, ENTPD6, FAM3C, RASL10A, NF1, BMP2K, UBE2E1, GPR75, MAPKAPK3, SNRPC, BMPR2, PAX8, PTP4A3, BTF3L4, ZNF84, CD70, SPAG9, NEU1, LOXL3, TRAPPC8, EEF1G, DLEC1, EIF3J, RYR1, NGDN, RRP7A, ATP6V0D1, FBXO7, FNBP1, RAE1, FUBP3, NUDT3, RPAP1, ZSCAN29, TFG, AKR1B1, APH1A, PRPF38B, ZNF335, TOP2B, ANP32A, PWWP2B, POLR3K, MRPL55, HPD, TMEM129, ENY2, UBA7, COMMD2, PCIF1, NDST1, PAQR4, ZDHHC1, ECRG4, CTTN, NBPF10, TPPP3, TTC31, ZNF75A, MAPRE3, CYB5D2, ACOT2, DNAAF2, LYPD2, CLOCK, ANKMY2, EPM2A, ARHGEF17, AMY2A, TRIM8, ZDHHC11, SLC25A26, DSCAML1, TRAPPC3L, ABRACL, OPA3, CASP8, SLC35E1, CRY2, FOCAD, LRRC70, MXD1, EIF3CL, ACVR1, RDM1, PAAF1, EEF1E1, SSNA1, HSF1, MAP4K5, EAPP, SF3B2, ATP2A1, DNAJB4, DCTD, DMAP1, NBPF1, NDUFB2, BANK1, HM13, DIS3, LOXL4, D2HGDH, ZNF765, PITPNM2, ZNF354C, SIVA1, SLCO5A1, IK, SMARCA4, PNMA8B, HK1, ICAM4, EFCAB14, BAG3, RNF185, GMPPA, NPIPB3, FBXO36, AMD1, ZNF91, ZC3H12C, GPR68, WNT16, SQSTM1, ABI3BP, HAUS3, FAM153A, ABO, ZMYM2, FLI1, CD79B, RPS24, DOCK3, ADAMDEC1, CMIP, F10, PPP1R16A, IL2RA, AKIP1, TMEM259, RGS14, NEXN, ZWILCH, DGCR6L, ERRFI1, RAN, MRPL20, AGER, OGFOD2, TSPYL1, VPS13C, MCL1, SRSF10, PHOSPHO1, USO1, ZGLP1, MIF4GD, PATZ1, IFNAR2, B3GNT7, MLLT1, PHF23, ZFP36L1, FILIP1L, RAD23B, ACOT8, MOCS1, LEPR, CIMAP1B, ZNF615, WTAP, SLCO3A1, IBA57, CTNND1, ARL6IP4, STMN3, MAPK13, NT5DC1, UQCC1, RALGPS2, RGS9, DCTPP1, SLC38A9, ABCF1, PASK, RC3H1, PKHD1L1, UBALD1, API5, NRIP3, SNRNP25, TSPOAP1, U2AF1, SNX10, CRB3, ACSS1, C10orf88, FCER1A, PAQR8, CCNYL1, HCFC1R1, ATG4B, NSMAF, TMTC4, PCGF2, SENP1, TEX29, ACVR1C, SIPA1L1, REPS1, TXNDC5, CEMIP2, CCAR2, GLMP, RPS20, IFT25, P2RY2, NDUFC1, DDX52, PIGL, IRF4, SPTBN1, CAPS, MLH3, TRIM59, SRP19, TARP, CPTP, ENSA, YAE1, ARID4A, GNA13, TEX14, TTC13, GMFB, CTBP1, UGDH, LRRC42, USP6NL, ZMAT2, ZNF10, ZNF691, CENPT, DYRK1B, DARS1, ACOX3, CUL9, CD1B, CNTROB, BCKDHB, KIAA0753, DNA2, MRPL9, ERC1, ITGAX, NELFA, POFUT4, DRD4, GNA12, SLC71A1, TMC6, ACOT4, PHC3, RNF20, KIF2A, CSTPP1, IFI44, G6PC3, PTK7, RELL2, LYPLAL1, CCL28
Column: 41392_2025_2547_MOESM3_ESM.xlsx-Supplemental_Data_5-Unnamed_12

Genes (2117): RNF112, CNTNAP3, ARPP19, TBKBP1, DIDO1, NOC3L, ASL, INPPL1, KIR3DL1, MPHOSPH8, PTPN23, CCNE2, RANBP10, RWDD2A, H2AC19, CHST13, HIGD1B, PAK4, COQ10A, IMMP2L, ASPRV1, ZNF891, SHB, RPL21, GDI2, FAM114A1, RIN1, ATF4, SPATC1, CHRNB1, BCS1L, TLK1, METTL25B, SLC25A23, TRIO, HYLS1, MFF, CCDC186, ZNF440, F2R, PLEC, FBXO7, AARS2, RNF169, ANXA9, ENPP5, RPIA, PPP1R17, NRGN, LRP10, ARHGEF7, NHERF4, MEOX1, CEBPA, ITCH, STK17A, TTC3, FBXO27, ZSCAN9, TTC14, OMA1, KLHL6, GLCCI1, THOC1, FOXO1, IFIT3, EPM2A, CCS, NRDE2, ZNF696, VPS11, PXMP4, BBS12, PARK7, SUPT4H1, RPS11, SCFD2, ANKRD11, NME8, PLEKHO2, YWHAH, IDO1, SLC9A1, MSL2, PRDX5, ZNF418, NEBL, ATG10, SLC35F2, ISCA1, RFLNB, RBM34, AEN, RTF2, ACSS2, IKBIP, RFTN1, CNN2, RPS12, RDH11, HEXIM2, NMRK1, GOLGA1, RBM39, SPX, CHD9, TLCD4, FOXO3, FLT3, MBOAT4, ZNF410, TBP, CADM4, LOC102724971, SENP3, ARFIP1, FYN, CEP44, LRRFIP2, FABP3, ARHGEF17, MPND, DAPP1, DTX3L, H2AC20, MRPL49, SH3BP1, CCDC152, CDC23, CORT, DGAT2, MRPL21, IFT38, PROB1, TMEM144, UBE3C, PXDNL, ABCD4, MRPL27, DPP9, ING1, GTPBP8, ZNF362, COQ9, TAMM41, FMN1, TAC3, TXNDC17, POLR2J, STK35, PFAS, PLXNA4, GNAI3, RIMS3, MERTK, NFATC4, MRPL32, ELP5, CHODL, SPRYD7, QRSL1, YAF2, FBXL4, LGALS9C, SLC45A2, FIBP, ICA1L, BRMS1, DVL2, PDE5A, IQCN, RC3H2, GPD2, ZNF638, PLEKHA2, MPV17L2, EXPH5, ZFP30, TM9SF1, SPRED1, CC2D1A, DFFA, TRABD, SLC35A1, KIAA1958, EXT1, TGFBRAP1, CLN8, MAD1L1, GOLGA4, NLRC5, LAPTM4A, IGHMBP2, SIL1, IRAG1, PNPT1, CORO1B, LSR, PLPPR2, HEATR4, GLRX5, SFMBT1, CALU, VPS36, TSLIG3B, PBRM1, HADH, PIEZO1, SUSD2, CTTN, SCMH1, ZNF622, SNTG2, PROCR, PSMA4, ALMS1, CRELD1, RNF207, SETD2, RAPGEFL1, CSGALNACT2, PLD4, DBNDD2, IL4R, GFRA2, PRSS50, HS1BP3, PHTF1, ALOX5AP, SGCE, ING5, ZNF770, RETSAT, DPF3, BNC2, UPK3B, LOXL4, DENR, NTN5, MMADHC, TTL, AARSD1, CSTB, IL2RB, ZCCHC8, ATP5MC1, MEX3B, TEAD2, INPP5F, GDF11, MAVS, RLF, LAMTOR1, MRPL41, ARL6IP4, CDK9, TRIM13, TCF7L1, METTL13, BTBD10, NUBP2, PEF1, ZNF135, SHISA5, SAMD1, KLHL17, NEDD9, PRKCZ, PXN, PPA1, KLC1, DNASE1, SFXN4, MTPN, DNAJC5, MYO1B, FOXK1, RILPL1, UBE2F, SEC24D, ZNF785, DOK2, CRACDL, NHERF1, NMRAL1, VAMP5, RNPS1, IL16, TNPO1, CCNG2, NAGLU, SLC35A3, STX11, CACNA1E, SH2D1B, PPM1N, ROBO1, NAPSA, GANAB, AKR1C8, ZNF562, SEH1L, DIS3, SLC25A15, RAD9B, HTRA4, ARL14EP, DGCR6L, ZNF518B, MLLT10, TRMT61B, TOX2, BOP1, SMCO4, PDIA5, DPH1, PRPF19, HARS1, MMAA, AQP9, LTB4R, SMAD5, GPBAR1, PTGIR, KCNC3, HMGN4, MTREX, KNTC1, SLC8A1, EXOC3L2, CRACR2B, ZFP90, DAB2, HS3ST3B1, PTGFRN, LYZ, CDKN2D, GCOM1, SRD5A3, MED9, SNED1, SMC4, DLG1, MAP1LC3B, ADAM28, TSFM, UAP1, DMAC2L, SIN3A, MOCS1, TCHP, RASGEF1A, C1orf54, GCLM, APOL3, RWDD4, KRT5, UBAP2L, COA7, SULT1B1, GPR137B, SSNA1, TRPV4, PAQR4, RPS10, RNF146, FCGR2A, EHD1, STON1, MAP3K3, PEX2, PSME3IP1, CFLAR, H2AC6, P2RX1, INSIG1, RAB5IF, MSRB3, ZNF140, SETMAR, IL12RB1, IL1R2, MOV10, HS3ST3A1, ZNF547, CPM, SYNRG, ADAM8, PTRH1, TIMCC, SASS6, RRP1, FSCN2, IDH1, RAD54L2, KIAA0753, RFX2, PARVA, MYL4, JUP, LRPPRC, HPS1, DDTL, RAB14, TARS2, OSCAR, DYNLT2B, SRSF3, NAA16, USF2, SLC15A4, AGAP3, CMTM4, NAA40, CCDC146, MAP3K9, RNFT1, XPO7, NECAB2, ERCC3, PODXL2, CYTH1, GOLGA7, TRIM36, REST, BCR, ARMC10, PIK3C2B, H1-2, RECQL, PP2D1, LTB4R2, NOL8, CIAO1, ITGAE, FUCA1, FAXDC2, UBE2D4, FAM174B, LCP2, TCAF2, RBM14, ACVR1, MRPL10, KRI1, NEDD1, SNAPC4, TTC13, ATXN7L3B, RHEBL1, DNAJB4, CABLES2, SPINT1, GPR155, DCBLD1, RPLP0, SELENOF, ACAD9, TNFAIP6, CRYL1, GPR180, LST1, MARCHF3, CDK17, RGS5, CDK14, SERPINF2, PXK, IFT56, GLIPR1, MIB2, UMPS, CDC14A, POM121C, C11orf58, RBM27, ECE2, EFNA1, OTX1, GNPTAB, PDSS1, GID4, SLCO4A1, ZNF12, NDFIP1, CYP17A1, PPP1R12A, ANXA6, ITPK1, RERE, ZFAND6, EGLN2, NRG1, MAP3K10, MED29, LIPE, EEF1AKMT3, NUFIP1, MRPL39, RAB29, PDS5B, DEPDC7, ST8SIA6, RPS6KC1, KLF11, UHRF1, RBM12, MED24, MRPL18, NUCLEOLIN, GGA1, ARL13B, COA5, ST3GAL4, ATOX1, DNA2, STARD5, GPAT4, RPS23, ZNF142, C17orf107, SPCS2, FTSJ3, SIRPB1, UCK2, SLC15A3, DHX33, CBX7, ACACA, CD164, MIER1, RBM15, SLC35E2B, TSKS, TFRC, CFAP92, SIK3, PTBP3, EEPD1, RNF19A, FBXL5, PM20D1, UEVLD, ELMOD3, SIGIRR, GPBP1, ANAPC15, UGGT1, CCNT2, RPTOR, PNMA8B, SLC25A40, TRAF3IP2, GSTM2, XYLT2, CHEK1, ADD3, PKD1, GPRC5C, ACSL1, CDKN1B, TCIRG1, TPCN1, CEBPZ, POC1A, SCAP, PSPH, ACE, TSPAN9, ORMDL3, CREBL2, ZNF304, RNF24, EFHB, TCP1, ZSWIM5, AP1S1, FCRL1, ICE2, RHOG, RPL7, CXXC5, CRISP2, TIPE1, ZNF24, STT3A, CAAP1, CDCA5, SLC35G2, TRMT61A, KLKB1, C7orf25, TLNRD1, PPP2R3A, GIPC3, ARMC5, PWP2, ADM, ATG16L1, TRIP10, DLL3, TUBA1A, FAM241A, EZH1, PARP6, EXOSC10, EFCAB7, MRPL13, NBR1, COPZ1, CISD1, FUT8, RRP8, FOSB, SOCS5, HMGXB4, PSMG3, RORC, RNF25, ZFYVE28, RPS27L, VCP, PNPLA7, HORMAD1, IRF6, PRELID1, UGCG, BCL11A, DHX35, OXCT2, GALNS, MUC6, ZNF778, GTF2H4, H6PD, THEM5, KREMEN1, UTS2B, CHSY1, CCDC85C, TRAF3, SLC8B1, SPRYD4, WAPL, WSB2, SMG1, MRPL12, ALCAM, VAC14, NCR3LG1, DPH3, UBAC2, MAP4K4, NME7, APOA2, NSMCE1, AK2, DHDH, ZNF773, NRROS, ADAMTS2, SLC3A1, AP2S1, DMPK, SLC16A4, FBLN2, CORO2A, STYX, NAE1, AHI1, FLI1, BRD9, CENPC, UBA3, COL4A4, CLDN9, PSENEN, ARID4B, PARP10, ABCB9, SLC44A1, HBEGF, PMS1, MISO1, CAT, FREY1, COMTD1, RTCB, ZNF217, TCP11L1, DYNLRB1, FBXO31, ATM, GIN1, WLS, EPB41L5, ANKUB1, ABHD4, NLRP6, ZNF852, MCM9, TNIK, NIT2, ZKSCAN7, SETD1A, UBQLN1, EIF3K, AP3D1, ZNF853, RUNX1, CIZ1, IP6K2, SUCLG1, VAV2, RARB, RMI1, NDUFAF4, NDUFB5, PSMG4, YEATS4, ATAD3B, CFAP70, PSMD1, INMT, SUGT1, NAT14, NVL, DPY19L3, SRP54, LGALS9, ESPNL, INPP5K, SERPING1, ERGIC2, CDS1, APPL2, HSPBP1, TARM1, IMPG2, BEST4, CFAP58, KRABD5, MAP2K3, TNFRSF1B, FCHO1, SYTL1, UNC50, CCR3, ZNF468, ALDOB, LGMN, ZNF585A, MLF2, HAPLN3, POLR3F, MRAS, EMB, EMC10, GH1, TTC28, CXCL16, ZNF550, THNSL1, PEX16, DCAF4, BBOF1, C17orf67, SAR1A, CDHR3, C1orf74, FBXO6, HSPD1, NUP93, SLC22A23, CBL, MPHOSPH9, SPOCK1, TPD52L2, GALE, PSMF1, MCAT, SLFN12L, BTN3A3, TRPT1, RHOU, ARHGAP42, INTS6, MVB12B, MRPS31, TM4SF19, KCNK5, TMEM123, TCTA, FAM162A, PF4V1, POMT2, LENG1, JOSD2, DGCR2, ACYP2, UBR7, BAZ2B, RBMS1, SESN3, MTOR, ASPDH, SNX20, IPO8, ZNF805, TRIM14, NUMA1, BAX, MRPS34, ORAI2, E2F2, TRAF1, FAM53B, TRPS1, MEF2B, AK9, ZDHHC6, FASTK, SEC23B, CEP97, ZNF20, H4C11, PSMC2, PEX14, ZMYND19, COPS3, SYCP2, CTC1, CAB39, SEC14L4, HEXIM1, PLCB3, LMCD1, RAB3IL1, ANKFY1, THAP2, CAPN5, HS2ST1, ZFYVE1, PIP4K2C, WAC, SENP7, TAFA2, SMOX, UBXN6, ROM1, IPPK, KCTD6, TJP2, AVIL, PSMD5, APH1B, LUC7L2, ME1, WARS1, SDHB, CFL1, ARL3, C20orf204, USO1, HFE, SLC5A2, CLEC18A, CORO1A, TCEA3, P4HA1, IFIT5, ANKRD13D, ADCY6, LRRC25, INAFM1, VN1R1, GRK5, TIGD5, TPGS1, ABLIM3, PTP4A3, GPSM1, CYB561, PRP4K, TRIAP1, GASK1B, RSRC2, ZNF587, POLD3, ARLN, ATAD3C, USP12, PDPK1, EEF1G, ADORA1, ZNF264, ZSWIM4, HLA-C, ACTMAP, ABCF2, ADCY10, ARHGAP12, NFATC3, NIBAN2, AP1B1, ATP1B1, N4BP2L1, PHKG1, TM9SF3, CLDN7, MB21D2, DHX8, ATF3, BBS7, TEX261, NBAS, ZNF493, CTDSPL, PLEKHA7, HOXB4, ABCA6, TPRN, PBX3, C16orf96, ARMC12, CD320, MUL1, SSC4D, GORASP2, CXCR6, DYM, MIPEP, CCDC117, SWAP70, SF3B3, ACADVL, GSTP1, UTP25, LSM4, B4GALT6, L3MBTL1, TRIOBP, PSPC1, UBE3B, PPP1R9A, KLF9, BAG5, TGFBR3, RPS6KB1, DPM2, CD302, CLEC18C, TMEM63C, PHF19, MPI, SGIP1, ZFP2, NFE2L2, ODF2L, ZSCAN21, ZNF701, GLRX, ARGLU1, PPHLN1, PAPLN, ATP9A, C10orf88, GPR162, CDT1, TACC1, CDKN2A, ATG13, CDH24, KIAA0040, SNRNP40, ESYT2, CYB5A, IGFBP3, VASH2, MPDU1, AZI2, CD300LF, COL4A3, CST3, SELL, ACVR2A, COL9A3, UCHL5, YWHAG, ZNRF3, MTHFS, KCNK12, SMC3, TLR10, ARRDC4, ZNF189, SAR1B, ABRAXAS1, ELMO1, MARCHF9, NEIL1, SSC5D, COMMD10, TRIM59, ASPSCR1, USP18, AXIN2, FBXO46, ELOVL5, MIMS1, BUB3, FOXN2, HOXB2, BRCA2, COMMD4, THAP9, MICAL2, ERCC8, GTF2B, ING3, MMP28, CDK5RAP1, TMEM238, ZNF576, AMACR, EIF4E2, TMEM178B, GBE1, RAP2A, METTL8, IFNGR2, ZNF428, BMP8B, NMUR1, DNAJC18, DNAAF5, LMAN1, RNF39, DTNBP1, NAA35, PVRIG, ZNF485, SRP14, SMIM5, SAMD4A, MALT1, KDM1B, SLC38A10, ITGB1, ASAP3, CLIP4, CSTF3, H2AJ, PSRC1, TTN, CGGBP1, PTK2, DCAKD, H1-4, SLC25A37, SAT2, CACNA1H, ZNF568, RPS6KB2, TLE4, CD3D, CPSF4, ZNF618, TMIE, RAD54B, UGGT2, DENND5A, TCERG1, LGALS3, PRSS35, NDUFA11, UQCRB, DNM3, IGFBP4, FCER1A, DCTPP1, ZNF76, CEP250, ILRUN, CHERP, RAB31, ZNF32, IFIT1, CHEK2, GUSB, CFAP46, PRCC, ARV1, SSR3, FASLG, MUC1, TOMM20, C14orf93, ESR1, GP1BA, CBY1, PANK3, BNIP3, CTDNEP1, TYMS, PSEN1, ARF1, MON1B, PDE1B, LOXL2, MRPL17, COMMD6, PCID2, GGPS1, IRGQ, ZC3H8, CSE1L, OTUD6B, CD101, LDHD, RTKN2, HHIPL1, TGDS, IL27RA, NFIB, CNOT6L, SYDE2, TMEM50B, C2CD3, XXYLT1, HAX1, GRK4, BMPR2, MACROH2A2, DES, SEC14L3, ABCC2, CTTNBP2, ZDHHC11, ADM2, PLAC8L1, CPNE1, BLOC1S2, CREB3, PIP5KL1, BRSK1, PYROXD2, TIAM2, S100A10, VSIG10, ARFGAP3, TAF1A, PWWP2A, BROX, TAF1B, CAMK2D, TP53INP1, FAM170B, TRIM38, DCTD, TCFL5, SELENOI, PIGW, CIP2A, PRKD2, SPNS2, PXDN, SCGB1C1, CDK10, YPEL5, EEIG1, SHPRH, AS3MT, SH2D4A, ARG1, RRAGA, WDR43, HSP90AA1, TTK, PITPNM2, MVK, NCK2, NHLH1, CYP4V2, CDC42BPB, METTL3, DGKQ, ZNF385D, RABGEF1, PDLIM5, TGFB1I1, RAB21, PIK3CD, EIF3J, CEMIP2, LMAN2, TGFBR1, SLC4A7, UFL1, ELOVL4, MYO16, RNF11, SNAPC1, MGST3, SIGLEC9, FAM178B, TRAF5, RNF121, MLC1, PPP1CB, GCA, PABPC4, TSPAN16, C1orf52, CREB5, DTX3, VTI1A, ALDH2, DSP, FAM114A2, GGNBP2, PARP15, VAT1, SFXN3, UBLCP1, PEPD, IFT140, MUC4, RIF1, DHRS13, TRIP6, HMGN1, CDIP1, HNRNPK, ANAPC4, NAPEPLD, KCNQ4, PPP2R2A, ADO, PPP3CA, ATG2B, EGLN1, SRF, ZNF614, SP3, ZFP36L1, HOXA2, PLXND1, CHMP3, G3BP2, PSD3, ECPAS, PRR14, POLR3C, FSTL3, ZNF875, ZNF10, TFIP11, DHRS11, TXNDC11, CEP68, RASAL2, SLC35E1, CSK, CCDC136, PLIN4, PIAS3, SLC3A2, KCNJ12, SDHA, RPSA, SGCA, GLDC, VMAC, CUL7, KRT222, LNX1, FLOT2, PCSK7, NLRX1, RUSF1, LZTS1, ZMYND15, FNDC10, CYTH2, LRRC45, ARL6IP5, ECHDC2, RSPH3, SPHK2, TOP2B, DUS3L, KIAA0825, RAB24, POLR2M, SAMD9L, XKR3, NAXD, IFITM3, NASP, MRPS30, DAB1, MEAF6, PTPRN, NACC2, RALY, WDR1, FANCA, CMTM1, PKN1, FASTKD2, ZCCHC17, CCNH, EXOSC9, BRPF3, CFH, GRTP1, MGME1, BRSK2, XBP1, HINFP, PFDN1, GBA2, AFAP1L2, XPO5, RTN4IP1, MKNK2, PDP1, NOC2L, HNRNPUL1, PDGFB, DNAJC16, ALKAL2, PPARGC1A, MFGE8, NKAPL, MSH6, NFX1, DLD, DTHD1, ANKRD13A, WNT7A, ABTB1, AANAT, AGAP1, RPS6KA1, IL32, SYT17, PI4KA, OVCH1, SOCS4, UTP14C, WDR91, SSBP2, MRTO4, ABHD16A, PRCP, CLASP1, CDK6, MMRN1, ARL2, TUT7, FRMD4A, VSTM1, PTGER4, PTPN22, PRPF6, MLXIP, PRAM1, ZBTB41, SLC5A11, BIRC6, PPARD, SAMD10, SLC75A1, MYO1H, KIAA1143, FLRT1, ATP6V1E2, SYNGR3, IDH2, GXYLT1, TSHZ2, SPATA24, RFWD3, SERPINC1, CAMKK2, EML4, UTP6, CHCHD2, RGS17, FAM209A, PITHD1, SLC41A2, TMEM97, KCTD13, SLC19A1, PALM, MTRF1, SENP1, CYRIA, TAF2, MED4, S1PR1, GLS, TYSND1, NDUFB3, MYD88, DCAF7, UNC13B, ACADSB, BMP8A, BMPR1A, CPXM1, CNRIP1, RPS8, SASH1, ULK4, SBNO1, CAP1, LEPROTL1, SAP25, LCLAT1, PARP9, FOXRED2, FAM174A, XRCC6, GRAP, TMX4, SBF1, CHRNE, ING4, NUDT8, USP15, CACNA1A, HSDL1, MRPS16, LMBRD2, TIGD1, EEF2, DAAM2, DCTN2, PLAUR, ZFYVE26, MED17, S100A11, TXNRD3, TOP1MT, FBXL15, IQSEC1, ENPP4, CLIC5, LIN52, NPRL3, KIZ, PROZ, DDIAS, MLLT6, PCNP, XRN2, DUSP19, ZNF385C, ZNF311, NMT1, CCL25, DRC12, AIFM2, TMCC1, ACACB, SOS2, APOBEC3A, UBE2Q2, EXD2, BBLN, DACT3, MNMIP1, NOP58, CAMK2G, ZNF644, ZNF383, ANKRD36, MLKL, FANK1, PSAP, PLBD2, PSMB3, EIF4A3, SLC17A9, GNL3, CRAT, PPP6R1, ALKBH4, HYKK, IPO4, TMX2, CAMK2N1, EOGT, MBNL1, ZZZ3, PCSK5, SMAD2, IMP4, ZNF697, DTX4, DLGAP4, RSRC1, ARID4A, TBC1D9B, SPIB, DYNLT5, LAMTOR2, NFKB1, CHTF18, GATA6, CEND1, PXYLP1, ELOF1, EPS8, ARL6IP1, LMBRD1, VWA7, RGPD8, PLEKHM2, NCAPG2, CD34, ZNF436, FCGR2B, DTX2, KCNN3, ZDHHC21, CPEB4, PRKCSH, MTLN, DIMT1, RNF26, LMF2, RET, CCNJ, VPS29, MLST8, ID2, KNOP1, MARCHF2, GPR17, IFT122, FMNL2, ACER1, SLC6A16, RPS2, SCP2, IL11RA, PFKFB4, RHOC, NDN, GRB14, LRMDA, RXRA, CDRT15, DDX10, UBE2Q1, CASP3, SCAF8, ZNF543, PEMT, DENND5B, LZTS2, ZYG11B, BRPF1, LARP1, TDRD12, PRR15L, SMAD3, RASGRP3, CCDC144A, MMD, BIK, ARMC6, RANBP1, HYCC1, MOCS3, GLT8D1, RIC8B, CTSC, RNF19B, TMEM273, NUTF2, MUS81, HELLS, KDM6B, LMNTD2, SERPINE2, SLC2A9, RGP1, MIA3, NAA38, MMS19, AKAP9, FTL, PDCD2, SNIP1, RBM43, GET4, ZMYND11, HMGB1, SIGLEC7, ZNF177, WWP1, FLCN, CERK, STAT1, ZNF830, RHOT1, C10orf105, GPR141, MYO19, FMO5, ISOC1, SEMA4G, KDM5A, DDX52, SERTAD2, OSCP1, SMG7, FSD1L, H2BC21, GPR75-ASB3, DDX42, EED, MRPL24, LRRC37A2, PDLIM1, FAM89B, SLC67A1, CCDC137, CCL5, ARRB1, GPCPD1, CRKL, ITGAX, PLCH2, CENPU, EMILIN2, VSIR, SEMA4D, ATRIP, GSTO1, CERS4, PITPNM3, HERPUD1, SELENOP, ANO10, RRP1B, AKR1C4, LYST, GALT, HSPA6, CRCP, PIGB, CLDN4, ANK1, TMEM268, FBXW2, SVIP, CRLS1, NT5C2, TPM1, PDCD11, NOTCH1, TMEM141, PARP11, DNAJB1, LRRC3, NTHL1, LRRC41, GAB1, PRKCQ, NUDCD3, RDM1, PCBD2, SOCS6, SEC24B, TMEM258, TMPRSS9, COL7A1, PRKG2, ATP2A3, ANKRD23, CDCA7, PLEKHA3, NR1D2, POLR2B, MRPS35, PHF20, SPCS1, PCSK6, BRIP1, PGS1, TMEM109, CPAMD8, NUMB, CETP, SIRPA, MMP25, ZMYM5, PCBD1, TPST1, GP9, LPL, ZNF710, KPNA4, CPLX1, AHNAK, ESAM, PDE6G, PGD, ABT1, CDCA2, HOOK1, ZP3, SUOX, SIDT2, TMEM205, CCDC116, CMTM2, MCM4, VEGFA, GAL3ST4, POLR1A, CDHR1, ISYNA1, HPCAL1, SNX32, AP2B1, ABHD12, LSM14A, KCNB1, SMARCD2, RNF126, CD4, RTN4, SLC25A26, IL15, RGS14, NUDT2, DHDDS, TK2, FKBP2, WWP2, NFATC1, FAM222B, GRM2, NINL, CHCHD7, OLFML2A, CASP8, RELCH, CLOCK, TGM1, ATP11A, RLIG1, RTP4, DNAL4, CENPM, ARPC2, ITGA6, ERMP1, SLF1, LYNX1, XPO1, TMEM231, NFYC, SUGP2, ZNF318, YWHAZ, DIPK1A, UNC5B, TMEM69, ICE1, ZNF439, TMEM14B, PRMT6, KCNS1, TTLL1, FCRL3, TULP4, WBP2, RNF125, BBC3, GSDMB, SEPTIN9, MRPL23, NUDT3, KLHL18, LARS2, SCRG1, CARD8, RASGRP1, POMGNT1, CCDC9B, ABHD17A, ARHGEF40, FAM153A, RUNDC1, CHPF, PSMB10, FBXO2, BRME1, GFPT1, PIP5K1C, GPR18, ADGRE2, CD47, IFFO2, ZNF607, PRKRIP1, ANXA3, SLC2A4, TOM1L2, COX8A, PAXBP1, CDKL1, CTSS, EIF5A2, UBE2E3, C1orf198, LURAP1L, ACTN4, DUSP14, BORCS6, CNNM3, PPIL3, RPRD1B, CRTAM, ARL4A, POGLUT3, CYP11A1, FBH1, MAP1LC3A, TMEM248, PGLYRP2, CFAP161, NSG2, FAHD2B, TCF3, LAPTM4B, SLC26A6, ERGIC3, DNAJC13, ACTN1, GRHL1, KIF5B, OSBPL7, SYMPK, CCT8, PSME4, MTERF4, PPM1B, DRC5, ST7L, PPP3R1, PRR5L, GALNT10, UBE2L3, MSMP, ZNF146, DENND1C, ELMO3, COQ10B, ZFAT, WASHC5, TCAIM, CORO6, MCM2, PCYOX1, TBPL1, LIMK1, WRAP53, ZNF559, TEF, TUFT1, VMA22, ASPH, CAMKMT, IRS1, TEX264, PCMTD1, PRKCE, CCDC77, LRRC47, PPP1R3B, UBE2E1, GMEB2, NAALADL1, EXOSC2, DENND3, CLPB, PRR11, VASH1, TERF1, RBM25, SRGAP1, CHI3L2, DTX1, ODC1, KPNA2, SLU7, OLA1, HMOX2, PEG10, CEP170B, MBTPS1, SLC22A31, KARS1, ARMC9, ZNF26, ANGEL2, RNF181, FAM149B1, CSNK1G3, TOM1, MTARC2, TRAM2, HIBADH, GEMIN2, VDAC1, UBE2O, IFRD2, IDUA, LRRC27, STK24, POLE, PKD2L1, HSH2D, ATL1, FHOD1, CYSTM1, CYBRD1, MTA2, TATDN1, IMMT, SMN1, LYPD2, FAM167A, SLC9A9, GRINA, AQP10, B4GALT4, CENPO, S1PR5, KCNH8, ARHGEF12, ARL4D, TAGLN2, CHID1, NUP54, SMIM15, DNASE1L3, HGF, LAMA5, RPS14, TRIQK, SLC29A2, SPHK1, ZNF394, C8orf58, ZBED5, C21orf91, AGRP, TUBG2, MCEMP1, SOX6, RAB11FIP4, ZNF354C, ARPC1B, PTGES, TSGA10IP, BPTF, CYP4F22, SPACA6, HES4, EPB41L2, ADAM12, RAB27B, ZAP70, SH3RF1, BLTP2, CYB5D2, CTNNB1, TLR1, RSF1, ZNF197, AQP3, PUS1, RASSF1, DUS2, CAVIN1, GPSM2, GIT2, FBXO21, CLNS1A, ITPKA, CADM2, EIF2B3, SMAD7, GPER1, ZSCAN18, CEP85, ZNHIT3, DUSP11, FNBP1, TMEM183A, CD68, NMI, PFKM, RFTN2, KMT2E, GRPEL2, PIGC, CSRP1, PLAA, CEBPB, LMTK1, ZNF322, SEC22A, CACUL1, TBK1, TPCN2, CSTPP1, EEF1D, PPP6R2, SNX5, FMO4, SOBP, MED23, KRTAP5-1, SMG8, CEACAM6, RABGGTA, TSR3, RPL37, ALG5, CCNY, ACTN3, YBX2, WSB1, DNAH17, DCANP1, CCDC61, KRIT1, RBKS, ISG20L2, STRADA, COL4A2, NDUFAF1, SRP19, CDC37, PCOLCE2, RPS17, PSMA2, OGFOD2, RNF130, DEF8, SPARC, GREM2, GPI, TET3, YWHAE, CD247, GALNT7, NGDN, ZNF771, HAGH, BMP2, ROCK2, CD209, EIF3F, ZDHHC20, CERS5, LIMD2, MIB1, SQOR, HHEX, BAG6, CD44, MFAP3, ADGRG7, AIP, GOLGA8A, ANP32A, SLBP, ABCA10, WDR83, SOX8, NME3, BIN1, PWWP2B, PATJ, PHB1, HAVCR2, LYSMD4, XRN1, CAPRIN2, ELL2, KDM5B, RSAD1, PHLDB2, VAMP4, GSTO2, BMP6, ADGRL1, NUSAP1, DNAAF10, CREM, EDEM1, ZBTB6, SNX15, ZNF239
Column: 41392_2025_2547_MOESM3_ESM.xlsx-Supplemental_Data_6-Unnamed_2

Paper: PMC12819415 (part 4 of 7)
